Gene lists read by software from the paper's tables and supplementary files (Rummagene). Names were converted to human gene symbols, whatever the organism studied; row order is not kept.

Genes (8): FAU C11orf65 TCFL5 BTG3 FER OPRM1 BRD2 GPI
Column: nanomaterials-12-03199.nxml--Framework_Type_Code
Caption: [63]. Figure 6 shows the broad classification of zeolites. Table 3, Table 4 and **Table 5**  Classification of zeolites as per their structure type [64]ANABEACHADFTERIFAUFERHEULAUMFIMORMRENATPHI

Paper: PMC9504493
